Paper: PMC3901407 (part 5 of 5)
Gene lists read by software from the paper's tables and supplementary files (Rummagene). Names were converted to human gene symbols, whatever the organism studied; row order is not kept.

Column: NIHMS539026-supplement-7.xlsx-Enriched_run4-symbol
Caption: (heavy/light) quantified for all proteins. Quantified ratios from these SILAC-ABPP experiments are reported in **Supplementary Table 6**
Genes (934): STK3, GAR1, CBX3, GPI, YWHAQ, CHD1, ELAC2, USP7, IRAK4, RPS18, ESD, COL1A1, ACTN1, MYBBP1A, TKT, B3GLCT, PCCA, LUC7L2, RPS8, CHERP, MARK2, CBX1, H2AC8, NAA15, ARF1, MAP2K4, HSP90AB1, H2AC7, ALDH16A1, FSCN1, PABPC1L, RPS7, HADHB, RPS6KA2, CAMK2D, TNPO1, COPB1, CHEK1, PRKAA2, RPL28, PTBP1, CCAR2, EIF3L, H2BC5, EIF4A3, TAF15, PCNA, TUBB2A, FDPS, SF3B3, KCNMA1, EPRS1, MAPK9, MCCC1, RPSA, CTBP1, PRKAR2A, EIF4A2, SFPQ, PPP6C, PRKACB, TOR1A, PRMT1, PREP, GMPS, EEF1G, PIP4K2A, TFRC, PI4KB, EGFR, SRSF11, TUBB6, RACK1, TRMT11, MAP2K2, CCT6B, TRAK1, DNAJB1, ELAVL4, THTPA, HNRNPAB, H2BC12L, ARAF, BNC1, GSS, PPIA, NIPSNAP2, RPS3A, CUL4B, LATS1, CCT4, DHX30, HNRNPM, KARS1, ESYT1, PNPT1, NARS1, RFC1, TCP1, H2AC25, KRT16, HSPE1, MACROH2A1, PDIA6, EIF3E, H2BC11, CYFIP1, HSPA1L, PPP1CB, TTN, LARS1, ACO2, RPS27A, PPP1CC, PRKDC, SDHA, CDK7, SF3B2, GLA, STK10, ALDOC, CCDC9B, GSTCD, MSN, ATP6V1B2, UQCRC2, VARS1, ENO1, ACOT7, C1QBP, ANP32A, TWF2, RUVBL1, ZFP62, PSMA4, IDH3B, ARAP2, PPM1G, LTA4H, CCT7, H2BC13, DARS1, RHOA, PPP4R3A, DDX21, PTK2, HNRNPDL, ZC3HAV1, SPAG17, LGALS12, MAPK14, RPL10A, HSPD1, RPS10, KRT1, MAPK10, EDC3, TSNAX, NIPSNAP3A, IARS1, UGGT1, TARDBP, GBF1, TUBA8, PTCD3, ILF2, AHCY, APRT, AIFM1, OGDHL, CPNE3, CENPE, DBN1, MARCKS, DAZAP1, CPSF2, PPP1CA, REV3L, CSE1L, POLD1, PSMB4, HNRNPR, PRDX4, FUBP3, PSMC6, GRPEL1, STK25, PFKL, RPL6, HNRNPUL1, NSUN2, ULK3, HSPA4L, CAMK2G, NAP1L4, PYGL, PGRMC1, EWSR1, SERPINH1, VDAC3, YARS1, CARS2, TPR, PRKACG, ANXA5, MMS19, LDHB, SAMHD1, H2BC9, RBM39, XRCC6, GALM, PRPSAP2, ATP5F1A, NEK7, GFPT1, RPS23, HADH, ENO2, ARF5, DKC1, ASS1, PTGES3, RANBP2, PITRM1, RPS11, LONP1, LRRC59, HSPA9, ALDH2, EDARADD, TNPO3, IGF2BP1, CMPK1, IARS2, ACTR2, FKBP4, SUCLA2, PRPF19, CDC5L, CYB5R3, TAMM41, RPS6KA3, KRT2, CKMT1A, TIA1, HSPA4, FLNB, SLC12A2, ASCC3, KIF5B, KLC1, LY6G5B, EZR, ACAT1, IDE, H2AZ1, NADK2, PPP2R1A, PGAM1, RPS5, PABPC1, ECHS1, U2AF2, TWF1, TXN, PRKAG1, PPA1, VBP1, ITPK1, SUCLG1, MCM4, H2AX, MAP2K6, SRRM1, RPS15A, ADCY3, MAP3K3, CCT6A, RCN2, DDB1, ACTA1, MTA2, ALDH18A1, GART, PSMC1, GDI2, SRSF3, PSIP1, UBA6, PSMD2, PSMC5, HNRNPA3, YWHAB, RUVBL2, FLNA, SMG1, DSP, ERH, DNAJA1, ETF1, GAPDH, THOP1, RPS15, MCF2, RO60, OGFOD1, RAN, HNRNPD, TNIK, CACYBP, SLC25A5, IPO4, YWHAZ, ISOC1, P4HB, NIPSNAP1, H2BC14, PPIF, ACTB, RPL27A, EIF5, SCFD1, PTMA, CLTC, YWHAH, TUBA1C, CCT3, XRCC3, H2BC12, KRT14, OXSR1, COPB2, NME1, SND1, H2AC20, DLD, NUCLEOLIN, COPS2, DNAJA2, EIF4G1, GATB, ATP5PB, SMARCA4, CDK16, PGD, ALB, RBBP7, SRSF7, HPRT1, NEBL, LRPPRC, CLINT1, SYNCRIP, USP5, HSPA8, COPA, RPL23, TUBA3D, TACO1, AURKB, SLC25A6, IGF2BP3, KHDRBS1, ETFA, CA2, UBA5, NAP1L1, TUFM, RFC4, IQSEC2, C20orf96, CCT5, ANXA2, MAPK1, TCOF1, DUT, KPNA4, PABPC4, FBL, OSGEP, HDGF, MAP2K1, H3-4, RANBP1, ABCF1, RPL7, PDIA3, PDHA1, CAD, LUZP1, TRAP1, PSMD6, SPTBN1, TLR9, ACTR10, STK39, CTPS1, SRRT, KRT9, MYH10, ASNS, HDHD5, EIF3B, YBX1, KSR1, DUS1L, ME2, COPE, ATIC, PSMB1, PIM3, PSMD14, GET3, KLC2, HMGB3, ACSL3, HADHA, HDAC2, XRN2, ATP1A1, MYH9, HNRNPF, SEC23A, EFTUD2, SLC9A5, HSPA6, IRAK1, GOT2, MTHFD1L, NSF, OAT, HMGB2, IMPDH1, TUBB3, IDH3A, H1-2, MCM7, GSTM3, NANS, PLAA, RPL7A, MTREX, FHL1, AARS1, PAN3, H3-3B, PUF60, EIF3G, LRRC4, HNRNPU, PDIA4, ACSL4, FER, SLC4A1AP, EIF3C, PHB1, SF3A1, PSMC4, G6PD, TUBB2B, ACAA1, RPF2, ACOX1, POLRMT, FUS, TRIM28, EIF2AK2, TLN1, ZC3H15, RANGAP1, ATP6V1G2, RPL26, SNRPN, ACAT2, H2BC3, NT5C2, SACM1L, TXNDC9, ILF3, H2BC18, PSMA1, PRKACA, CHD4, TUBA1B, ADSS2, RPL14, EIF3D, KIF18A, NEK9, DDX17, ALDH1A2, PARP1, GTF3C1, G3BP1, PLPBP, RCC1, DDX18, ST13, ACLY, EIF4B, RPS6KB2, VDAC1, DLAT, TOMM70, PSAT1, SRRM2, MAP2K3, PSMD3, RPL18A, SSB, SYNE2, VPS26A, IPO5, HNRNPA1, IMPDH2, PYCR1, CHUK, TOR3A, RPS9, GCN1, SEH1L, PSMD11, H2AC1, H1-4, SETDB1, CAPZB, H2BC21, PPA2, UCHL5, KRT10, FYN, ACADM, H2BC26, RSL1D1, MAP3K20, NEFM, STK24, CDK5, POLR2B, PFKM, RPS6KA1, HDDC3, HSPA5, USP9X, ETFB, PSMA5, BCCIP, TMED9, PPIL4, PC, HNRNPC, IPO9, SHMT2, RPS6KB1, CRAT, MPHOSPH9, BCLAF1, PTER, VDAC2, HNRNPL, PSMD7, AP1B1, EIF5A, CLEC2D, RHOB, ATP4A, EIF4H, ATG7, PIP4K2B, PFN1, DIS3, ACTN4, HNRNPK, THRAP3, HMGB1, KIF1B, STRADA, ACTR3, APC, MTHFD1, TTLL12, RPL15, NASP, PHGDH, PHF6, SLK, BRCA2, KHSRP, OGDH, TRMT10C, VCP, HNRNPA0, HSPA1B, CAMTA1, MDH2, CELF1, CTNND1, STK11, PLK1, PFKP, H2AC6, MCM6, CAND1, RFK, RPL11, H2AC12, RPL30, YES1, PUS1, NUDT2, SERBP1, SNRNP200, RPL8, IRS4, CASP6, GSR, HSPH1, HNRNPH3, RPLP0, HSP90AA1, CAP1, DDX39A, H2AJ, BRAF, UPF1, DGCR8, NONO, H2AC13, NUCKS1, SLC27A5, RCC2, GDI1, SH3GL1, ADK, NLN, DCTPP1, UBA1, DERA, SNX6, RPS4X, SMDT1, PDCD6IP, PRPF6, PRDX3, RPLP2, EEF2, LRRC47, PRPS1, EIF3H, PRPS2, SNRNP70, DHX15, EEF1A1, DCP2, CDC42BPA, GMCL2, RALGAPB, GOLGA3, TFAM, MCM5, RAB1B, RPS13, RNH1, TUBB, SMC3, DCXR, ARF3, TALDO1, EIF3I, CFL2, CCT8, WDR19, H1-3, PKN2, MASTL, ATXN10, WARS1, CALR, CLPB, ADGRV1, AZU1, EIF3CL, DDX1, NACA, NAMPT, ACO1, SMAD3, CKAP5, VIM, NEK6, VAT1, RBMX, CHORDC1, CS, TUBA1A, F8, LYN, U2SURP, SNRPD1, CTSD, MCM3, MAPK3, ARL1, PSMA6, SMC2, MAP3K2, EIF2S3, XPNPEP1, AK1, PRDX6, SEC63, TXNRD1, ALDH5A1, PSMC2, PRPS1L1, GSTP1, PSMA7, RPL10, AK2, STK4, SMAD5, SNRPB, SF3B1, SYNE1, UCHL1, PSMA2, KRT17, MTA1, CSK, TK1, GOT1, DEK, HDDC2, RPL10L, AASS, FASN, DNM1L, NPM1, DDAH2, LBR, STIP1, PRDX1, AP1M1, BMS1, VPS35, XPO1, RPL3, TOR1B, RPN1, PSMC3, HDAC1, RPL18, PFAS, APEX1, RAF1, MAP4K5, IKBKB, SNRPD2, MAT2A, LARP1, ARHGDIA, ANXA6, ERO1B, PKM, RRAGA, PSMB2, MCM2, PRPF4, PRKAA1, BASP1, ABCE1, TUBB4B, EIF3A, DDX3Y, H3C14, NOLC1, DRG2, ANXA3, PPIB, CCDC171, PYGB, ATP5F1B, GANAB, HNRNPCL1, NPEPPS, IPO7, GLS, RBM14, ISYNA1, NUP155, SSBP1, CHEK2, TARS1, PEBP1, SYK, PARK7, CCT2, H2AZ2, PAICS, RRM1, GLO1, FAM193A, CKB, IQGAP1, YWHAG, RPL9, PRPF8, LDHA, CPSF1, IDI1, HAT1, EIF2S2, DMRTA2, CARS1, CSNK2A1, KRT6C, SRC, ATP1B3, DNAJC7, ILK, UMPS, PCYT2, TLK2, RARS1, CANX, RPS2, LMNB1, OLA1, PA2G4, RPL5, RDX, KCTD12, PMVK, HSP90B1, ALDH1B1, CDK2, KPNA2, GLUD1, WBP11, PSME4, KPNA6, NOP58, H4C3, TIMM50, VCL, EEF2K, GNL3, EHD1, HNRNPA2B1, RPL19, ALDOA, KRT5, AHSG, RFC2, PSMD1, JUP, BCAP31, FPGS, PPAT, DDX5, PRKCSH, EIF4A1, CELF2, RRAGB, PRMT5, CUL1, SPTBN4, PDHB, PKN1, NUDT1, MAPK8, MRPL3, SART3, JAK1, TRIM6, EEF1D, H2BC17, NCAPD2, TLK1, CNBP, ACACA, TTL, DHX9, PRDX2, TPI1, NCBP1, PGAM4, PSME3, PCK2, ARCN1, PAK2, MARK3, RPL27, RPL4, ACTR1A, PRPF38B, PIK3C3, ESRP1, HYOU1, PDXK, GFM2, WASHC4, ANP32B, BTBD8, ELAVL1, RPS3, ACBD3, PPP3CA, HNRNPH1, KPNB1, CFL1, PLS3, H2AC18, MATR3, PIP4K2C, PGK1, RPS17, ACTC1, PRPSAP1, EEF1A2, HNRNPH2, XRCC5, BCS1L, NUDC, CYFIP2, SET, RPL13, H2BC15, ADSL, SRSF10, H1-10, STK38, CKAP2
